Paper: PMC5625623
Source: Rummagene, which extracts columns of genes from supplementary tables. Genes are given as human symbols even where the study used another organism, and not in the table's order.

Column: 12967_2017_1303_MOESM1_ESM.docx-0-Gene
Caption: extracted with Trizol (Invitrogen) according to the manufacturer’s instructions. cDNA synthesis was performed using **1**  Additional file 1: Table S1. Sequence of primers used for RT-qPCR analyses
Genes (7): CCL2 IL6 PDGFC POSTN SEMA7A TBP TPT1
